Gene lists read by software from the paper's tables and supplementary files (Rummagene). Names were converted to human gene symbols, whatever the organism studied; row order is not kept.

Genes (6): PIK3CA HRAS PDGFRA ERBB2 EGFR KIT
Column: oncotarget-08-75893.nxml--Gene_Symbol
Caption: patients demonstrated HER2 amplification by FISH. Specific mutations such as PDGFRA H845Y, HRAS Q61R, PIK**3**  Analysis of SDCa for somatic mutations with potential therapeutic targets and clinical trialsPIK3CAPDGFRAERBB2KITHRASEGFR

Paper: PMC5652672
